Paper: PMC8984740
Gene lists read by software from the paper's tables and supplementary files (Rummagene). Names were converted to human gene symbols, whatever the organism studied; row order is not kept.

Column: JO2022-1087399.nxml--Features
Caption: based on the expression of the 96-gene panel and the multiple Cox regression coefficient (**Table 3**)  Genes in the signature of survival prediction modelACRV1AXDND1B3GALT2ATP6V0D2ACPTBRDTC10orf90BCO2ADAM32APOC4BSNDC12orf56C3orf36CCNJLDRD1BAI2ERMNADAM12ADRA1AGPR17HOXD10C6orf223SPAG6ACADLCACNA1GCCDC36CLEC2LCRISPLD1FAM163BHAVCR1MAMDC2SFTPDTKTL1PPP2R2CRTL1TMC2CYP19A1EPONKPD1SLC4A10C15orf43CLDN18DPYSL4GNG4GPM6AGPR18MYOCDNAV2.AS4PGA5SLC35F3SOX8CD79AHOXC6MAGEA10NKAIN1NKX3.2POU3F2PSAPL1RCOR2TRAT1UBASH3ACDH10CHRNDCLEC17ACOL25A1COLEC10CRHBPDHHFAM129CFAM72DGABRQGPR182HOXD3IGJMAGEA6MS4A1OGNOR13A1SAA2VCX3ADLX2GFRA3KIF5AMEP1APAGE2PANX3PIP5K1BPNCKPRICKLE1RGS6RSPO3SLC22A8SLC30A8TCF24TDRD5XCR1
Genes (93): ACADL, ACKR5, ACP4, ACRV1, ADAM12, ADAM32, ADGRB2, ADRA1A, APOC4, ATP6V0D2, AXDND1, B3GALT2, BCO2, BRDT, BSND, C10orf90, C12orf56, CACNA1G, CCNJL, CD79A, CDH10, CHRND, CLDN18, CLEC17A, CLEC2L, COL25A1, COLEC10, CRHBP, CRISPLD1, CYP19A1, DHH, DLX2, DPYSL4, DRD1, EPO, ERMN, FAM163B, GABRQ, GFRA3, GNG4, GPM6A, GPR17, GPR18, HAVCR1, HOXC6, HOXD10, HOXD3, IHO1, JCHAIN, KIF5A, MAGEA10, MAGEA6, MAMDC2, MEP1A, MS4A1, MYOCD, NIBAN3, NKAIN1, NKPD1, NKX3-2, OGN, OR13A1, PAGE2, PANX3, PGA5, PIP5K1B, PNCK, POU3F2, PPP2R2C, PRICKLE1, PSAPL1, RCOR2, RGS6, RSPO3, RTL1, RUMY4, SAA2, SFTPD, SLC22A8, SLC30A8, SLC35F3, SLC4A10, SOX8, SPAG6, TCF24, TDRD5, TERB2, TKTL1, TMC2, TRAT1, UBASH3A, VCX3A, XCR1
